Paper: PMC3481433
Gene lists read by software from the paper's tables and supplementary files (Rummagene). Names were converted to human gene symbols, whatever the organism studied; row order is not kept.

Column: 1471-2164-13-472-S6.txt--Genes
Caption: in classification of PN samples. Within the PP group, BTC, C20orf11, EEF1A1, CNFN, IL1F7, PRSS1/TRY**6**  Additional File 6Results of text mining  Click here for file
Genes (41): TUFT1 SSPN DEFB103B TCEAL4 IL37 LAMTOR4 PRSS3 SERPINA12 CYSRT1 RORA PFN2 PCSK6 KLK8 PRSS2 KLK9 TJP2 NFIB PSMC3 DEFB103A EHF GID8 IFI30 BUB3 RTN4 PRSS1 SOX7 SRSF9 CNFN GPX2 BTC ERP44 CSNK1A1 PSMD8 MPZL1 PGK1 AOPEP TREX2 IL1RN EEF1A1 RPL36A UCHL3
